Paper: PMC8617176 (part 1 of 2)
Source: Rummagene, which extracts columns of genes from supplementary tables. Genes are given as human symbols even where the study used another organism, and not in the table's order.

Column: 41467_2021_27172_MOESM9_ESM.xlsx-Shared_DEGs_PGC-1227_Human-mouse_Orthologous_Shared_DEGs
Caption: DEGs of each cell type were independently inspected in human and mouse. Overall, the 8,10**6**  Supplementary Data 6
Genes (1227): AADAT, AATF, ABCA5, ABCC1, ABCD4, ABHD10, ABHD16A, ABRACL, ACADM, ACADS, ACP1, ACTB, ACTN1, ACTR1A, ACVR2A, ADAD1, ADAD2, ADISSP, ADTRP, AFTPH, AGAP3, AGGF1, AGL, AHI1, AIP, AK2, AK4, AK9, AKAP1, AKAP11, AKAP12, AKAP13, AKT3, ALDH1A2, ALDH4A1, ALDH7A1, ALDH9A1, ALDOC, ALKBH5, ALPL, AMZ2, ANKRD12, ANKRD31, ANO10, ANXA2, ANXA3, AP2M1, AP3S1, APBA2, APBB1, APLP2, APMAP, APOA1, APOE, APOO, APPBP2, APPL1, APRT, AQP3, ARF1, ARHGAP1, ARHGAP20, ARHGAP21, ARHGAP29, ARHGAP35, ARHGEF26, ARID3B, ARID4A, ARID4B, ARL13B, ARL2, ARL4A, ARL4D, ARL6IP1, ARL6IP4, ARMCX3, ARPC1A, ARPC1B, ARPC3, ARRDC3, ARRDC4, ART3, ASAP1, ASB9, ASNS, ASPA, ASPH, ASRGL1, ASZ1, ATAD2, ATE1, ATF7IP, ATG14, ATIC, ATOX1, ATP1B1, ATP2B1, ATP6AP2, ATP6V0E1, ATP6V1B2, ATP6V1H, ATP9A, ATRAID, ATXN7, AUP1, AURKAIP1, AURKB, AURKC, AZIN1, B2M, B3GALNT1, B4GALT2, BAG6, BAIAP2, BAZ1A, BBLN, BBS2, BBX, BCAP29, BCAP31, BCCIP, BCL2L12, BEND4, BEX1, BEX4, BFAR, BID, BIRC2, BIRC5, BMPR1B, BMS1, BOK, BOLA3, BPHL, BPTF, BRAP, BRD1, BRD10, BRD2, BRD7, BRDT, BSPRY, BTBD6, BTF3L4, BTG1, C12orf57, C14orf119, C1GALT1C1, C1orf146, C5orf47, C6orf136, C6orf62, C8orf76, CA2, CAB39, CACFD1, CADM1, CALR, CAMK2B, CAMSAP1, CAMTA1, CAP1, CAPG, CAPRIN2, CARHSP1, CASD1, CASP7, CAST, CCDC106, CCDC112, CCDC117, CCDC127, CCDC14, CCDC152, CCDC172, CCDC181, CCDC186, CCDC73, CCDC88A, CCDC88C, CCDC90B, CCDC91, CCDC93, CCNA2, CCND2, CCNDBP1, CCNI, CCNO, CCPG1, CCS, CCSER2, CD38, CD47, CD55, CD63, CD74, CD81, CD9, CDC26, CDC42BPA, CDCA2, CDCA3, CDCA7, CDK17, CDK6, CDKL3, CDT1, CEBPZ, CENPA, CEP112, CEP131, CEP162, CERS5, CFAP221, CFAP53, CFAP68, CFAP97, CFL1, CFL2, CFLAR, CGRRF1, CHCHD1, CHD3, CHD7, CHEK1, CHIC2, CHMP2B, CHORDC1, CHP1, CHTF8, CIART, CIB1, CIC, CIRSR, CISD1, CLIC1, CLINT1, CLOCK, CLTA, CLU, CMTM7, CNIH4, CNN1, CNN2, CNNM3, CNOT2, CNPY2, CNPY3, CNTNAP2, CNTRL, COA3, COA4, COASY, COG6, COL1A2, COL22A1, COL4A1, COL4A2, COLGALT1, COMMD8, COPE, COPRS, COPZ1, CORO1B, COTL1, COX7A2, COX7A2L, CPNE8, CREBBP, CREBRF, CRIP1, CRTAP, CSRP2, CTBP2, CTCFL, CTHRC1, CTNNBIP1, CTNNBL1, CTR9, CTSC, CTSD, CTSF, CTSH, CTSV, CUL4A, CWF19L2, CXCL14, CXXC4, CYC1, CYFIP1, CYP20A1, CYP2S1, CYP4X1, DAB2IP, DAZAP2, DBX2, DCAF12, DCAF13, DCAF4, DCP2, DCPS, DCTN3, DCTN4, DCXR, DDA1, DDHD1, DDIT4L, DDX10, DDX24, DDX4, DDX43, DECR1, DEGS1, DEK, DENND2C, DENND5A, DERA, DFFA, DGAT2, DGKD, DGUOK, DHFR, DHX33, DHX35, DICER1, DLGAP5, DLK1, DLX5, DMD, DMRTC2, DMXL2, DNAJB11, DNAJB6, DNAJB9, DNAJC1, DNAJC19, DNAJC2, DNAJC3, DNAJC8, DNAL4, DNM1L, DNMBP, DNMT1, DPEP3, DPH6, DPM3, DPPA2, DPPA4, DPPA5, DTD1, DUSP22, DUSP23, DUSP4, DUSP5, DUSP6, DYNC1H1, DYNC1LI1, DYRK1A, DYRK4, DZIP3, ECHS1, ECSIT, EDC3, EFNA1, EGFL7, EI24, EID1, EIF1AY, EIF1B, EIF2B2, EIF2S3, EIF3L, EIF4E2, EIF4EBP1, EIF4G2, ELAVL2, ELOF1, ELOVL4, ELOVL6, EMB, EMC7, ENO1, EPB41L3, EPC1, EPHX2, EPN2, EPS15, ERCC3, ERGIC3, ERICH1, ESRP1, ETFB, ETHE1, ETV4, ETV5, EVI5, EXOC1, EZR, FABP3, FABP5, FAM162B, FAM168B, FAM174A, FAM204A, FAM50B, FAM53B, FAM53C, FANCD2, FARP1, FBLIM1, FBLN1, FBXO11, FBXO15, FBXO47, FBXO7, FBXW7, FEN1, FES, FEZ2, FHL1, FHL2, FKBP11, FKBP14, FKBP6, FKBP8, FLNA, FMN1, FOXK1, FOXP4, FOXR1, FRG1, FSD1L, FST, FSTL1, FUCA1, FUCA2, FUNDC1, FUOM, FXYD6, FYTTD1, G3BP2, GABARAPL1, GABARAPL2, GAPDH, GDI1, GDI2, GEMIN6, GFRA3, GGCT, GKAP1, GLDC, GLIPR2, GLRX2, GLRX5, GLUD1, GLUL, GMDS, GNAI1, GNAI2, GNAL, GNG12, GNG4, GNPDA1, GOLGA4, GOLGA5, GOLGA7, GOLGB1, GPATCH11, GPATCH4, GPHA2, GPR137, GPRC5C, GPS2, GPX1, GPX4, GRB10, GRB2, GRSF1, GSN, GSTM3, GSTP1, GTSF1, GYG1, HACD3, HADH, HCFC1R1, HDAC2, HDAC5, HDDC3, HDGF, HEBP2, HECTD1, HELLS, HELZ, HENMT1, HERC1, HERC2, HES1, HEY1, HILPDA, HLTF, HMGA1, HNRNPAB, HNRNPD, HNRNPH1, HOXB7, HOXC9, HSBP1, HSD17B10, HSF2BP, HSPA4L, HSPB1, HSPBP1, HTATIP2, ID1, ID2, ID3, ID4, IDH3A, IFITM3, IFT25, IFT81, IFT88, IGFBP6, IKZF5, IL13RA1, IL6R, ILKAP, IMP3, IMPACT, IMPDH1, INO80C, INTS12, IP6K2, IRAK1BP1, IRF2BP2, ISG15, ISL1, ITM2C, JAK1, JARID2, JKAMP, JMJD1C, JUP, KANSL1, KAT8, KCMF1, KCTD13, KDELR2, KDM2A, KGD4, KHDC3L, KIF20B, KIF3A, KIFAP3, KIT, KIZ, KLC1, KLF11, KLF4, KLF5, KLF6, KLHL35, KMT2B, KRT18, KRT25, KRT8, L3MBTL2, L3MBTL3, LACC1, LAMA4, LAMC1, LAMTOR2, LAMTOR5, LANCL1, LANCL2, LAPTM4A, LAPTM4B, LASP1, LCA5, LCMT1, LDHA, LDHB, LDHC, LDLRAP1, LEPROTL1, LGALS3, LIMCH1, LIN28A, LMF1, LMO4, LMO7, LOXL2, LPIN1, LPIN2, LRIF1, LRPAP1, LRRC27, LRRC34, LRRC42, LRRIQ1, LY6H, LYPLA1, LZIC, MADD, MAEL, MAGEB16, MAGEB2, MAGED1, MAGED2, MAK16, MAN1A2, MANBAL, MAP2K7, MAP3K11, MAP4K4, MAP6, MAP7D2, MAP7D3, MAP9, MAPK1IP1L, MAPK3, MARCKSL1, MAVS, MB21D2, MBNL1, MBOAT2, MBP, MCM10, MCM5, MCM7, MCRS1, MCTS1, MDK, MDM2, ME2, MED13L, MEF2A, MGST1, MIA3, MIIP, MIS18BP1, MKI67, MKNK2, MKRN1, MLEC, MLF1, MLH1, MLLT3, MMP11, MMP2, MOK, MORC1, MORN2, MPDZ, MPP1, MPV17, MRPL12, MRPL15, MRPL18, MRPL19, MRPL22, MRPL33, MRPL34, MRPL37, MRPL41, MRPL47, MRPL51, MRPL57, MRPS16, MRPS2, MSC, MSH6, MSMO1, MTDH, MTHFD1, MTMR14, MTMR3, MTRFR, MTUS1, MXD4, MXI1, MYADM, MYBL2, MYCBP2, MYCN, MYL12A, MYL6, MYL9, MYO1C, MYO6, MYT1L, N4BP2, NAA35, NAB1, NANOG, NANOS2, NCK2, NDUFA1, NDUFA12, NDUFAF3, NDUFAF6, NDUFB5, NDUFS8, NDUFV3, NEDD4L, NEFH, NEIL2, NEK1, NEK6, NEK9, NELFCD, NEU1, NFE2L3, NFIA, NFIC, NFKB1, NFKBIA, NFKBIB, NGRN, NIFK, NINJ1, NIT2, NKAPL, NKIRAS1, NKTR, NLRP9, NMB, NMRAL1, NOC3L, NOC4L, NPC2, NPW, NQO1, NR3C1, NRBF2, NRIP1, NRK, NSMAF, NT5C2, NT5DC2, NUDT11, NUDT14, NUSAP1, NXT1, ODC1, OIP5, OOEP, OPHN1, OSER1, PABPC4, PAFAH1B3, PAICS, PAIP2, PAK4, PALLD, PALS1, PAM, PAPOLA, PAX6, PCBD2, PCED1B, PCLO, PCM1, PCMTD2, PCNA, PCOLCE2, PCYOX1, PDCD4, PDCL3, PDIA4, PDK2, PDLIM4, PDLIM7, PDPN, PEBP1, PEDS1, PEG10, PELI2, PEMT, PENK, PER3, PFDN1, PFDN4, PFN1, PGF, PGK1, PGM2, PHB2, PHC2, PHF1, PHF13, PHF21A, PHF6, PHF8, PHGDH, PHPT1, PI4KB, PIAS4, PIBF1, PIGP, PIK3C3, PIK3R3, PIN1, PIP5K1B, PITRM1, PIWIL1, PIWIL2, PIWIL4, PLEKHA3, PLEKHA5, PLEKHO1, PLGRKT, PMF1, PNKD, PNLDC1, PNP, PNPT1, POGLUT1, POGZ, POLE4, POLR2D, POLR2L, POLR3GL, POLRMT, PON3, POPDC3, POU5F1, PPA2, PPIC, PPIE, PPIL4, PPM1J, PPP1R14C, PPP1R36, PPP2R1A, PPP6R1, PPT1, PRDM1, PRDM2, PRDX3, PRDX5, PRDX6, PRKAG2, PRKAR1A, PRKRA, PRPF6, PRR5, PRSS23, PSMA3, PSMA8, PSMB10, PSMC4, PSMD2, PSMD7, PSMD8, PSME2, PSMF1, PSORS1C2, PSPC1, PSTK, PTBP2, PTGR1, PTP4A1, PTPN1, PXDN, PXK, PYCR2, QPRT, QSOX1, RAB11FIP4, RAB18, RAB29, RAB31, RAB38, RAB3B, RAB7A, RABEP1, RABGGTA, RABGGTB, RAD17, RAD23A, RAD51, RAD51C, RAD9B, RAI14, RAP1B, RASAL2, RASL11B, RB1CC1, RBBP7, RBBP8, RBCK1, RBFA, RBKS, RBM27, RBM3, RBM44, RBM46, RBP4, RCN2, RDX, REC114, REL, REST, REXO2, RFC2, RFK, RGMA, RGS2, RHEB, RHOC, RHOD, RIT1, RMND1, RNASE1, RNASEH1, RNASEH2B, RNASEH2C, RNF138, RNF17, RNF181, RNF19A, RNH1, RNMT, RNPEP, ROMO1, ROPN1L, RPA2, RPA3, RPF1, RPL10, RPL10L, RPL13A, RPL22, RPL36AL, RPN1, RPS27L, RPUSD3, RRAGD, RRM2, RRP7A, RRP9, RTN3, RTN4, RUFY3, RUVBL2, RYK, RYR2, S100A13, SAFB, SAT1, SATB1, SBNO1, SCCPDH, SCD, SCG5, SCPEP1, SDCBP, SDHC, SDHD, SEC14L1, SEC61B, SEL1L, SERINC3, SERPINE2, SERPINF1, SERPING1, SERPINH1, SET, SETD3, SGCG, SGPL1, SH3GL2, SHISA5, SHOC2, SHOX2, SHQ1, SIAH2, SIGIRR, SIRPA, SIX1, SKA2, SKAP2, SLC12A2, SLC25A11, SLC25A14, SLC25A31, SLC25A5, SLC29A1, SLC39A4, SLC43A1, SLC7A8, SLK, SLU7, SMAD1, SMAGP, SMAP1, SMARCA1, SMARCA2, SMC1B, SMC2, SMIM7, SMS, SNAP23, SNAP29, SNAP91, SNAPC1, SNRPD3, SNUPN, SOHLH1, SOX15, SOX17, SPA17, SPATA33, SPATS2L, SPC25, SPCS1, SPECC1, SPIN1, SPO11, SPOCD1, SPR, SPTAN1, SPTSSA, SRM, SRPK1, SSBP2, SSBP3, ST6GALNAC3, STAG3, STAMBP, STAT1, STEAP1, STK31, STRN4, STT3B, STX3, SUPT5H, SURF2, SURF6, SUSD3, SUZ12, SVIP, SWT1, SYCE1, SYCE3, SYCP2, SYF2, SYNE1, SYNGR3, SYNJ1, TAF2, TAF4B, TAF5, TAF7, TAF7L, TAGLN2, TANC2, TAX1BP1, TBC1D23, TCEA1, TCEAL8, TCF3, TCF4, TCF7L2, TCL1A, TCP11, TDRD1, TDRD5, TECR, TET1, TEX101, TEX12, TEX15, TEX30, TFAP2A, TFAP2C, TFCP2L1, TFDP2, THRA, THY1, TIMM10, TIMM10B, TIMM17B, TIMM22, TIMMDC1, TJP3, TKT, TKTL1, TLE4, TM9SF2, TMA7, TMCO1, TMED10, TMED9, TMEM123, TMEM141, TMEM144, TMEM147, TMEM160, TMEM170A, TMEM176B, TMEM205, TMEM216, TMEM39B, TMEM50A, TMEM80, TNRC6A, TNRC6B, TOMM22, TOMM34, TOP1MT, TOP2A, TOPAZ1, TOR3A, TPD52L1, TPGS2, TPI1, TPM3, TRAM2, TRANK1, TRAPPC2L, TRAPPC4, TRIAP1, TRIM24, TRIP12, TRMT112, TRUB1, TSACC, TSC22D1, TSLIG1, TSPAN12, TSPAN13, TSPAN15, TSPAN3, TSPYL2, TTC3, TTC9C, TUBA1A, TUBA1B, TUBA1C, TUBB3, TUBG1, TUFT1, TWIST1, TXN, TXNDC12, TXNIP, TXNRD1, U2SURP, UAP1, UBA2, UBE2B, UBE2C, UBE2E2, UBE2L6, UBE2S, UBE2T, UBLCP1, UBXN6, UFC1, UMPS, UNC119, UPP1, UQCR10, UQCRC1, USO1, USP11, USP2, USP28, USP3, USP31, USP42, VAMP2, VAMP5, VAMP8, VEZF1, VIM, VKORC1, VPS13A, VPS13C, VPS26A, VRK1, VRTN, WASF1, WASF3, WBP11, WDR1, WDR45B, WDR47, WDR48, WDR54, WFDC2, WSB1, XBP1, XPOT, XRCC4, YBX3, YIPF3, YPEL3, YPEL5, YTHDF2, ZBTB18, ZBTB20, ZBTB35, ZBTB38, ZBTB43, ZC3H14, ZC3H6, ZC3HAV1, ZCCHC14, ZCWPW1, ZFAND5, ZFP36L2, ZFP42, ZFYVE16, ZNF280C, ZNF451, ZNF516, ZNF518A, ZNF592, ZNF593, ZNF800, ZNF827, ZNG1A, ZYX

Column: 41467_2021_27172_MOESM9_ESM.xlsx-Human_Specific_DEGs_PGC-850_Orthologous_Human-specific_DEGs
Caption: DEGs of each cell type were independently inspected in human and mouse. Overall, the 8,10**6**  Supplementary Data 6
Genes (850): AAAS, AAK1, AAMP, ABCC9, ABCF1, ABHD14B, ABI2, ACOT4, ACTC1, ACTG2, ACTR6, ADA, ADD2, ADGRG6, ADH5, ADRM1, AEN, AGAP1, AGBL5, AGMO, AHSA1, AKR1A1, AKR1B1, AKR7A2, ALDH3A2, ANAPC11, ANKRD27, ANXA11, ANXA6, AP1AR, AP3D1, APEX1, AREL1, ARHGAP5, ARPC5, ARPP19, ASCC1, ASH2L, ATG101, ATG4B, ATG5, ATP6V0C, ATP6V0D1, ATP6V1C1, ATP6V1F, ATXN2, AZI2, B4GALT3, BAIAP2L1, BAZ1B, BCKDK, BFSP1, BLVRA, BNIP3L, BRAT1, BRIX1, BRWD1, BSDC1, BTBD3, BTF3, BZW1, C11orf65, C19orf38, C1orf50, C9orf43, CA8, CABYR, CAMK1D, CAMLG, CAMSAP2, CAPZA1, CBL, CBR1, CBX3, CCDC122, CCDC167, CCDC34, CCDC59, CCDC82, CCL5, CCNH, CCNT2, CCT3, CCT6A, CD2BP2, CD82, CDC16, CDC42EP4, CDK13, CDK2AP2, CDK4, CENPE, CENPH, CEP295, CEP63, CEP85L, CETN2, CFAP20, CHCHD2, CHCHD6, CHD2, CHID1, CHN1, CKS2, CLEC4C, CLEC4D, CLK3, CLPX, CLSPN, CMAS, CMC1, CNIH3, CNOT6L, COA7, COL9A1, COPA, COPS3, COPS7B, COQ7, COX16, COX4I1, COX5A, COX6A1, COX6B1, COX6C, COX7B, COX8A, COXFA4, CPA2, CREM, CRYBG3, CSDE1, CSNK1A1, CSNK1G3, CSNK2A1, CSNK2A2, CST3, CSTB, CUL5, CWC15, CYB5A, CYCS, DACH1, DAD1, DAP3, DBI, DCP1A, DCTN5, DCTN6, DDHD2, DDIT4, DDX21, DDX47, DDX50, DDX56, DEDD, DEDD2, DENND1B, DHTKD1, DLX6, DNAJA1, DNAJA4, DNAJB1, DNAJC9, DNALI1, DOCK8, DPF2, DPH7, DPY30, DRC11, DSG3, DSN1, DYNLT2B, ECHDC1, EEF1A1, EEF1D, EEF1G, EEF2, EFEMP1, EHMT1, EID3, EIF3A, EIF3E, EIF3I, EIF3K, EIF4B, EIF5, EMC3, EMG1, ENC1, EPB41L2, EPB41L5, ERI1, ERICH5, ERP29, ESAM, ESD, ETFA, EXOC2, EXOSC5, EXOSC9, FAIM2, FAM117A, FAM124B, FAM228B, FARSB, FAU, FBL, FBLN5, FBRS, FBXO25, FBXW5, FGF9, FGFR1OP2, FKBP2, FKBP3, FKBP4, FMR1, FNDC5, FNIP2, FRA10AC1, FTCD, FTH1, GABRA3, GALNT2, GARRE1, GBP2, GCC2, GCSH, GIGYF2, GIP, GIT1, GLO1, GLRX3, GMPS, GNAS, GNL3, GOLGA1, GOLIM4, GOSR1, GPBP1, GPN3, GPR160, GPS1, GPX2, GTF2A1, GTF2B, GTF2E2, GTF2F2, GTF3A, GTF3C3, GTPBP8, HAGH, HAX1, HBE1, HBZ, HDDC2, HDLBP, HEY2, HGS, HIGD1A, HIGD2A, HINT1, HMGN1, HNRNPA2B1, HNRNPC, HNRNPDL, HNRNPF, HNRNPK, HOOK1, HOXD1, HSF2, HSP90AA1, HSP90AB1, HSP90B1, HSPA1A, HSPA4, HSPA5, HSPA9, HSPE1, HSPH1, HUS1, HYLS1, IDH3G, IFT27, IFT46, IFT57, IL12B, ILF2, ILK, INCA1, INTS10, IQCB1, IQCE, IQCK, IRGM, ITM2B, ITSN2, KCNQ2, KCNV2, KCTD2, KIAA2013, KIF20A, KIF22, KIF5B, KLF10, KLHL23, KMT2E, KRTCAP3, KXD1, LAMTOR4, LIN7B, LNX2, LRIG1, LSM1, LSM12, LSM6, LTBP1, LTBP3, LUC7L3, LY6E, MAB21L3, MAD1L1, MAGEB1, MAL2, MAP1LC3B, MAP2K5, MAP3K2, MAPDA, MAT2B, MCL1, MDH1, MDH2, MEAF6, MED10, MED19, MED27, MEIKIN, METTL16, METTL21A, METTL5, MGAT5, MGST3, MIER1, MPHOSPH10, MPLKIP, MPRIP, MPV17L, MRAS, MRPL11, MRPL13, MRPL17, MRPL20, MRPL28, MRPL40, MRPL53, MRPL55, MRPS14, MRPS17, MRPS18B, MRPS18C, MRPS21, MRPS25, MRPS26, MRPS6, MRPS7, MRS2, MSH2, MSL3, MSN, MTFR1L, MTIF3, MTX2, MUS81, MYH9, MYL12B, NAA60, NAALAD2, NACA, NAGA, NAMPT, NANOS3, NAP1L4, NAPA, NBN, NBR1, NCAPG2, NCBP2, NDUFA11, NDUFA13, NDUFA2, NDUFA3, NDUFA6, NDUFA7, NDUFA9, NDUFAB1, NDUFAF2, NDUFB1, NDUFB11, NDUFB2, NDUFB3, NDUFB4, NDUFB8, NDUFC1, NDUFC2, NDUFS6, NEDD1, NEDD8, NGLY1, NIPBL, NLRP2, NME1, NMU, NOP10, NOP16, NPFF, NPM1, NR2F1, NUCLEOLIN, NUDC, NUDCD2, NUDT1, NUDT7, NUP214, NUTF2, NVL, NXT2, OAZ1, OAZ2, OFD1, OGFOD3, OLFML3, ORC5, ORMDL1, OSBPL8, OSGEP, OSR2, OXA1L, OXR1, P4HB, PA2G4, PACRGL, PACS2, PAGR1, PAQR3, PARD3, PDCD6IP, PDHB, PDXDC1, PELI1, PEPD, PHB1, PHF14, PHF3, PHLDA3, PHLPP1, PHTF2, PIGH, PIM2, PIN4, PKN1, PLAU, PLBD1, PLEKHB2, PLK2, PLOD1, PLTP, PNRC1, POLB, POLI, POLR1C, POLR1H, POLR2A, POLR2F, POLR2I, POLR2J, POLR3C, POLR3K, POMC, POMP, POP4, POP5, POP7, PPFIA1, PPIA, PPID, PPIH, PPIP5K2, PPM1N, PPME1, PPP1R3B, PPP1R9A, PPP2R3C, PRDX4, PRELP, PRIM1, PRSS36, PSAP, PSIP1, PSMA1, PSMA2, PSMA4, PSMA7, PSMB1, PSMB2, PSMB3, PSMB4, PSMB5, PSMB6, PSMC1, PSMC2, PSMC3, PSMD10, PSMD11, PSMD13, PSMD14, PSMD4, PSMD6, PSMG2, PSMG4, PTBP3, PTN, PTOV1, PTRHD1, PVALB, PYCARD, PYY, QKI, RAB14, RAB28, RAB3IP, RAB5C, RAB6A, RAC1, RAE1, RALA, RALGPS2, RALY, RAMP1, RANBP9, RAP1GDS1, RASD1, RASEF, RASSF2, RBL2, RBM17, RBM34, RBM4B, RBM5, RBM8A, RBMX2, RCC2, REV3L, RGMB, RICTOR, RIOK1, RNASEH2A, RNF146, RNF149, RNPS1, ROCK1, RP9, RPL10A, RPL11, RPL12, RPL13, RPL14, RPL15, RPL17, RPL18, RPL18A, RPL19, RPL23, RPL24, RPL26, RPL27, RPL27A, RPL28, RPL30, RPL31, RPL32, RPL34, RPL35, RPL35A, RPL36, RPL37, RPL37A, RPL39, RPL4, RPL5, RPL6, RPL7, RPL7A, RPL7L1, RPL8, RPL9, RPLP0, RPLP2, RPP25L, RPS10, RPS12, RPS13, RPS14, RPS15, RPS15A, RPS16, RPS18, RPS19BP1, RPS2, RPS20, RPS23, RPS24, RPS25, RPS26, RPS27A, RPS28, RPS29, RPS3, RPS6, RPS7, RPS8, RPSA, RSF1, RSL24D1, RTKN2, RUNX1T1, RUVBL1, S100A11, SAE1, SAFB2, SAP18, SARNP, SASH1, SASS6, SAV1, SCAMP2, SCAMP3, SCGB3A2, SCP2, SDAD1, SDHAF3, SEC61G, SECISBP2, SENP2, SERBP1, SERF2, SERPINB6, SERPINB9, SETD5, SF3A3, SF3B2, SF3B3, SF3B6, SFR1, SFRP2, SFT2D1, SH2D4A, SH3GLB1, SHD, SHISA9, SHKBP1, SIK3, SIKE1, SIN3A, SIPA1L1, SKP1, SLC23A2, SLC25A16, SLC25A36, SLC35B4, SLC35F2, SLC3A2, SLC41A3, SLC47A1, SLIRP, SMAD4, SMARCA5, SMARCE1, SMC3, SMG6, SMIM20, SMYD2, SMYD3, SNAPC2, SNF8, SNRNP25, SNRPB, SNRPD1, SNRPD2, SNRPE, SNRPF, SNX2, SNX27, SNX30, SNX5, SOCS4, SOSTDC1, SOX30, SPSB3, SRP14, SRRT, SRSF10, SRSF2, SRSF3, SSBP1, SSR1, SSRP1, SSU72, SSX2IP, ST13, ST6GALNAC1, STARD10, STARD3NL, STIM2, STIP1, STK24, STMN1, STOM, STON2, STPG1, STRA6, STX18, STX8, SUB1, SUCLA2, SUCLG1, SUMF1, SUSD2, SYCP2L, SYPL1, SYT1, TADA3, TAF11, TAF12, TAF9, TANK, TBL1XR1, TBPL1, TCP1, TDRD6, TEAD1, TEAD4, TGS1, THAP1, THUMPD3, THYN1, TIMM13, TIMM50, TIMM8B, TJP1, TLE1, TLK1, TMEM11, TMEM134, TMEM179B, TMEM258, TMEM33, TMEM42, TMEM69, TMX3, TOLLIP, TOMM6, TOMM7, TPP1, TPR, TPT1, TRAF3, TRAPPC5, TRIM27, TRIM36, TRMT10A, TRMT6, TSC2, TSGA10, TSLIG3A, TSPYL5, TUBB, TUBGCP3, TXN2, TXNDC15, UACA, UBA1, UBAP2, UBC, UBE2D3, UBE2E3, UBE2H, UBE2Q1, UBL5, UBR5, UBXN1, UBXN4, UFM1, UNK, UPF3B, UQCR11, UQCRB, UQCRFS1, UQCRH, UQCRQ, UROS, USE1, USP9X, UTP14A, UTP18, UTS2B, UXS1, VAPA, VGLL4, VPS29, VPS4A, VSIG10, WASF2, WBP4, WDHD1, WDR46, WDR77, WDR83OS, WNT2B, WWP1, XPNPEP1, XRCC5, YBX1, YWHAQ, YY2, ZBTB11, ZC2HC1A, ZC3H11A, ZCCHC2, ZDHHC9, ZFAND2A, ZFAND3, ZFAND6, ZFR2, ZGLP1, ZMAT2, ZMYM2, ZMYND11, ZNF148, ZNF236, ZNF267, ZNF280B, ZNF410, ZNF507, ZNF644, ZNF652, ZNF706, ZNF830, ZNHIT1, ZWINT

Column: 41467_2021_27172_MOESM9_ESM.xlsx-Non-orthologous_DEGs_PGC-Non-orthologous_DEGs
Caption: DEGs of each cell type were independently inspected in human and mouse. Overall, the 8,10**6**  Supplementary Data 6
Genes (246): ACP5, AFDN, ALKAL2, ALPG, ANHX, ANKRD36B, ANKRD50, ANP32A, ANP32B, ANP32E, AP2B1, APOC1, ARLN, ATP5F1B, ATP5F1C, ATP5IF1, ATP5MC1, ATP5MC3, ATP5ME, ATP5MF, ATP5MG, ATP5MK, ATP5PB, ATP5PD, ATP5PF, ATP5PO, BEX2, BEX3, BUD23, C12orf75, C18orf21, C19orf84, C5orf58, CALCOCO2, CALD1, CALHM6, CALM1, CALM2, CALM3, CAVIN3, CEBPZOS, CERT1, CFAP92, CHMP4A, CIAO2A, CIBAR1, COQ8A, COX5B, COX7B2, COX7C, COX8C, CRACD, CRIP2, CTSL, CXCL9, CYSTM1, CZIB, DCAF4L1, DCAF4L2, DMAC1, DPPA3, DYNC1I2, DYNLT1, EIF1, EIF3J, ELP1, EPRS1, ERG28, ETV7, FAM133A, FAM174C, FAM9B, FIP1L1, FMR1NB, FNDC10, FOXP1, FUS, GAGE2A, GAREM1, GSTA1, H2AC1, H2AZ1, H2AZ2, H2BC21, H3-3B, H4C3, HDGFL3, HERC5, HIKESHI, HLA-A, HMGB1, HMGB3, HMGN3, HMGN4, HNRNPA1, HPF1, HSPA1B, IFITM1, ITPRID2, JPT1, KAT6B, KDM1B, KIFBP, KNL1, KRABD1, KTN1, L1TD1, LARS1, LRRFIP2, MACO1, MAGEA3, MAGEA4, MAGEC1, MAGEC2, MARCHF6, MCRIP1, MCRIP2, MCUB, MESD, METTL27, MFAP1, MFF, MICOS13, MIDEAS, MINDY2, MINDY3, MTLN, MYG1, NBPF1, NBPF10, NCBP2AS2, NCBP3, NDUFS5, NES, NICOL1, NRDC, NRG1, NSD3, OBI1, OBSL1, OTUB1, PABIR3, PAGE1, PAGE2, PAGE2B, PAGE5, PCMT1, PCNT, PLD6, PLPP2, PNPLA4, PODXL, PRAME, PRR13, PRXL2A, PSME3IP1, PTMA, PTPA, PUDP, PUM3, RAB15, RACK1, RBFOX3, RBIS, RBM25, REX1BD, RHOXF1, RIDA, RMP64, RPL22L1, RPL26L1, RPL29, RPL36A, RPL41, RPLP1, RPS3A, RPS4X, RRBP1, RTL8C, RUBCN, SAGE1, SELENOH, SELENOK, SEPTIN10, SEPTIN7, SGF29, SINHCAF, SLC25A1, SLC35A2, SLC66A3, SLF1, SLF2, SMIM26, SNRPC, SNRPG, SPINK2, SREK1IP1, SRP54, SRSF12, STN1, SUPT20H, SVBP, TASOR2, TCEAL4, TCEAL9, TCL1B, TENT4A, TENT5A, TENT5B, TFDP3, TGOLN2, THAP6, TLE5, TMEM14B, TMEM18, TMSB10, TMSB15A, TMSB4X, TOMM5, TP53TG3D, TPM1, TPM2, TPM4, TPTE, TSPYL6, TUBA3C, UBB, UTP4, VCX, VCX3A, VCX3B, VIRMA, WASHC3, WASL, YAF2, YJU2, ZC3H13, ZCCHC10, ZNF138, ZNF331, ZNF577, ZNF682, ZNF729, ZNRD2, ZSCAN9, ZUP1

Column: 41467_2021_27172_MOESM9_ESM.xlsx-SCENIC_Result_PGC-SCENIC_Results
Caption: DEGs of each cell type were independently inspected in human and mouse. Overall, the 8,10**6**  Supplementary Data 6
Genes (227): ALX3, ATF1, ATF2, ATF4, ATF6B, BACH1, BCL11A, BCLAF1, BDP1, BRCA1, BRF1, CBFB, CDX1, CDX2, CDX4, CEBPB, CEBPD, CEBPG, CEBPZ, CHD1, CHD2, CREB1, CREB3, CREB3L2, CTCF, DDIT3, DLX1, DLX5, DLX6, DMRT1, E2F1, E2F2, E2F3, E2F4, E2F6, E2F7, E2F8, EGR1, EGR4, ELF2, ELF3, ELK3, EP300, ETV1, ETV4, ETV5, EVX1, EZH2, FOS, FOSB, FOSL1, FOSL2, FOXA1, FOXA3, FOXO1, FOXO3, FOXO4, FOXP4, FOXR1, GABPA, GABPB1, GADD45A, GATA2, GATA3, GATA5, GATA6, GBX2, GLI2, GLI3, GLIS2, GTF2B, GTF2F1, GTF3C2, HBP1, HCFC1, HDAC1, HDAC2, HESX1, HIVEP1, HNF1B, HOXA10, HOXA5, HOXA7, HOXB5, HOXB6, HOXB9, HOXC4, HOXC5, HOXC8, HOXC9, HOXD8, HOXD9, HSF1, IKZF1, IRF1, IRF3, IRF5, IRF6, IRF7, ISL2, JUN, JUNB, JUND, KDM5A, KDM5B, KLF11, KLF13, KLF15, KLF2, KLF3, KLF4, KLF5, KLF6, KLF7, LEF1, LMO2, MAF, MAFB, MAFF, MAFG, MAX, MAZ, MEF2C, MGA, MNX1, MSC, MSX1, MSX2, MYB, MYBL2, MYC, MYCN, NELFE, NF1, NFE2L2, NFIC, NFYB, NFYC, NKX2-8, NR1H2, NR2C1, NR2F2, NR5A1, NUAK2, OVOL1, PATZ1, PAX6, PBX1, PBX3, PHOX2A, PLAGL1, PML, POU2F1, POU3F2, POU5F1, PRRX1, PRRX2, RAD21, RARG, RBBP5, RCOR1, RELA, REST, RFX1, RORB, RORC, RUNX2, RXRA, RXRB, SAP30, SETDB1, SIN3A, SIRT6, SMARCA4, SNAI3, SOX10, SOX15, SOX17, SOX2, SOX4, SOX6, SP1, SP3, SP5, SP6, SP8, SREBF1, SREBF2, SRF, STAT3, TAF1, TAF7, TBL1XR1, TBX15, TCF7L2, TEAD2, TEAD4, TEF, TFAP2A, TFAP2C, TFDP1, TFE3, THAP1, THAP11, TP53, TRIM28, UBTF, USF1, USF2, VSX2, WT1, XBP1, XRCC4, YY1, ZBTB7A, ZFP42, ZFP91, ZFX, ZIC3, ZMIZ1, ZNF180, ZNF266, ZNF281, ZNF444, ZNF597, ZNF879, ZXDC

Column: 41467_2021_27172_MOESM9_ESM.xlsx-SCENIC_Result_PGC-Unnamed_3
Caption: DEGs of each cell type were independently inspected in human and mouse. Overall, the 8,10**6**  Supplementary Data 6
Genes (383): AHCTF1, APEX2, ARID3A, ARNT, ARX, ATF3, ATF6, BAD, BATF, BAX, BCL6B, BHLHE40, BHLHE41, BMAL1, BMAL2, BRF2, CEBPA, CELF6, CLOCK, CNOT6, CPEB1, CPSF4, CREB3L4, CREM, CRX, CTCFL, CTNNB1, CUX1, CUX2, DBP, DBX1, DBX2, DEAF1, DLX3, DMBX1, DMRTC2, DNMT3A, DPF1, DPRX, ELF1, ELF4, ELK1, ELK4, EMX1, EMX2, EN1, EN2, EPAS1, ERF, ESR2, ESRRA, ESX1, ETS1, ETS2, ETV3, ETV6, FOXB1, FOXC1, FOXD1, FOXD3, FOXD4L1, FOXG1, FOXH1, FOXJ2, FOXJ3, FOXK1, FOXK2, FOXL2, FOXN3, FOXP1, FOXP3, FOXR2, FOXS1, GCM2, GLI1, GMEB1, GRHL1, GSC, GSC2, HAND2, HDAC6, HES1, HES2, HES5, HEY1, HEY2, HIF1A, HIF3A, HINFP, HIVEP2, HIVEP3, HMBOX1, HMGA1, HMX1, HOMEZ, HOXA1, HOXA13, HOXA6, HOXB2, HOXB4, HOXB7, HOXB8, HOXC10, HOXC12, HOXD1, HOXD11, HOXD13, HOXD3, HSF2, HSF4, ID2, IKZF2, IKZF3, IKZF5, IRF4, IRF8, IRX2, IRX5, ISL1, JAZF1, JDP2, KAT2A, KDM2B, KDM4A, KDM4B, KLF10, KLF12, KLF16, KLF17, KLF8, KLF9, LBX2, LHX6, LHX8, MAFA, MECP2, MEF2A, MEF2D, MEIS1, MKX, MLX, MLXIP, MXI1, MYBL1, MYOD1, NANOS1, NFATC1, NFATC2, NFATC4, NFE2, NFE2L1, NFE2L3, NFIA, NFKB1, NFKB2, NFYA, NKX3-1, NKX6-1, NKX6-2, NOC2L, NPDC1, NR0B1, NR1D1, NR1D2, NR1H3, NR1H4, NR1I3, NR2C2, NR2F1, NR2F6, NR4A1, ODC1, OSR1, OSR2, OVOL2, PAX5, PAX8, PDLIM5, PDX1, PHF8, PITX1, PKNOX1, POLE3, POLR2A, POLR3A, POU2F2, POU3F1, POU5F1B, POU6F1, POU6F2, PPARA, PPARD, PPARG, PRDM13, PRDX5, RAB14, RARA, RARB, RBAK, RELB, RFX2, RFX5, RFXANK, RFXAP, RNASEH2C, RORA, RREB1, RUNX1, SALL2, SALL3, SCRT1, SF1, SHOX, SHOX2, SIX1, SIX2, SIX3, SIX4, SIX5, SIX6, SMAD3, SMAD5, SNAI1, SOX12, SOX13, SOX18, SOX30, SOX7, SOX9, SP2, SP4, SP7, SPI1, SPIB, SPIC, STAT1, STAT2, STAT4, STAT5A, STAT6, SUPT20H, TBP, TBPL1, TBR1, TBX1, TBX3, TBXT, TCF12, TCF24, TCF3, TCF7, TCF7L1, TCFL5, TEAD1, TFAP2B, TFCP2L1, TFDP2, TFEC, TFF3, THRA, THRB, TLX2, TRPS1, UQCRB, VENTX, VEZF1, WRNIP1, YBX1, ZBTB2, ZBTB38, ZBTB39, ZBTB40, ZBTB43, ZBTB45, ZBTB48, ZC3H11A, ZEB1, ZFP28, ZFP3, ZFP30, ZFP37, ZFP62, ZIC1, ZIK1, ZKSCAN1, ZNF124, ZNF132, ZNF136, ZNF140, ZNF143, ZNF16, ZNF181, ZNF189, ZNF2, ZNF202, ZNF214, ZNF226, ZNF229, ZNF23, ZNF232, ZNF234, ZNF250, ZNF257, ZNF274, ZNF276, ZNF284, ZNF287, ZNF296, ZNF30, ZNF316, ZNF317, ZNF319, ZNF331, ZNF333, ZNF35, ZNF350, ZNF354C, ZNF362, ZNF367, ZNF384, ZNF408, ZNF410, ZNF418, ZNF425, ZNF426, ZNF429, ZNF431, ZNF433, ZNF44, ZNF470, ZNF471, ZNF483, ZNF486, ZNF496, ZNF502, ZNF528, ZNF529, ZNF530, ZNF532, ZNF546, ZNF559, ZNF560, ZNF563, ZNF564, ZNF567, ZNF572, ZNF577, ZNF582, ZNF583, ZNF585A, ZNF607, ZNF619, ZNF622, ZNF641, ZNF652, ZNF655, ZNF665, ZNF671, ZNF676, ZNF677, ZNF678, ZNF680, ZNF682, ZNF69, ZNF708, ZNF713, ZNF716, ZNF727, ZNF75A, ZNF770, ZNF772, ZNF775, ZNF785, ZNF791, ZNF821, ZNF846, ZNF90, ZNF91, ZNF99, ZSCAN10, ZSCAN12, ZSCAN21, ZXDA
